Paper: PMC9654982
Gene lists read by software from the paper's tables and supplementary files (Rummagene). Names were converted to human gene symbols, whatever the organism studied; row order is not kept.

Column: ijms-23-12745.nxml--Inhibitory_Activity
Caption: in DLBCL (NCT02229981) was initiated, but later withdrawn due to a lack of recruitment (**Table 1**)  Sphingolipid inhibitors used in the context of hematological malignancies referenced in this reviewSPHKSPHK1SPHK2SPTGCSDES1ACaSMaseS1PR
Genes (5): AGXT, DEGS1, ASAH1, SPHK2, SPHK1
